Paper: PMC4898689
Source: Rummagene, which extracts columns of genes from supplementary tables. Genes are given as human symbols even where the study used another organism, and not in the table's order.

Column: pone.0156890.s003.xls-Sheet1-Unnamed_2
Caption: in a cluster, and the remaining nine lncRNAs gathered respectively into eight gene clusters (**S2 Table**)  Cluster genes of differentially expressed LncRNAs in sheep skin during secondary HF initiation.(XLS)  Click here for additional data file
Genes (50): ABCA10 ACVR1C ADIPOQ AGTR2 BCL2L15 BFSP1 C16orf89 C6orf52 CA5A CDC26 CHRDL1 COL28A1 COL5A3 COL6A6 COX14 CPAMD8 FABP4 FGB FGF20 FOLR3 GABRA2 GPC6 GRIA1 HPGDS IL17B IRF4 KCNA4 KCTD16 KRT14 LPL MATN4 NQO1 PCK2 PI16 PLIN1 PPP1R1B PTCHD4 PTGS1 RASGEF1C RETN S100A12 SCD SLC16A12 SRCIN1 SYT4 TAC1 TCHH TMEFF2 WNT2 ZFP42

Column: pone.0156890.s004.xls-Sheet1-Gene_Name
Caption: of the PPAR signaling pathway was significantly enriched (corrected P-value < 0.05) (Fig 8, **S3 Table**)  Differentially expressed genes of PPAR signaling pathway in sheep skin between Stage 0 and Stage 1 of secondary HF initiation.(XLS)  Click here for additional data file
Genes (7): ADIPOQ AQP7 FABP4 LPL PCK2 PLIN1 SCD

Column: pone.0156890.s005.xls-Sheet1-Gene_Name
Caption: al. (2015)[19]. Primers for real-time PCR were designed with Primer Express 3.0 (Applied Biosystems) (**S4 Table**)  Relevant information of gene and primer sequences for strand-specific RT-PCR.(XLS)  Click here for additional data file
Genes (8): COL6A6 FGF20 GAPDH GDF10 HOXC13 IGFBP3 S100A8 WNT2
